Paper: PMC9428684
Gene lists read by software from the paper's tables and supplementary files (Rummagene). Names were converted to human gene symbols, whatever the organism studied; row order is not kept.

Column: OMCL2022-2896049.nxml--Latin_name
Caption: The major components and objectives of each plant are given in **Table 2**  Putative major ingredients and major targets of four herbsAconitum napellusSOD2IL6STDICER1CDK2CCND1AKR1C1ABL1ADAM17Wolfiporia extensa (Peck) GinnsNCOA3MSNSMARCA4MUC1Radix paeoniae RubraGSTK1NDC80Patrinia heterophylla DC root
Genes (14): ADAM17, CCND1, IL6ST, NCOA3, MSN, MUC1, DICER1, SMARCA4, AKR1C1, SOD2, NDC80, ABL1, GSTK1, CDK2

Column: 2896049.f1.docx-0-DisGeNET_database
Caption: Supplemental Table 1: a total of 304 CFG-OC-related targets were screened out from TTD (n = 33) and DisGeNET (n = 271), respectively  Click here for additional data file
Genes (271): ERCC6, MSH3, SYNPO2, IGF1R, MSH2, ABCG2, CLDN7, GADD45B, F5, MDM2, GNRHR, TRDMT1, MSH4, ALDH1A1, CDH1, SRA1, HDAC2, FOXP3, NOS2, GHR, CDKN1C, HELLS, SMAD3, EHMT2, AKR1C1, MYD88, ITK, TSC1, ABO, CDKN2A, EXO1, ERCC5, MAL, SLC22A3, LIN28B, XRCC6, HIF1A, VEGFA, DPP4, MYC, TMPRSS3, CYP19A1, IL2, IFNA13, BRCA2, BCL10, FUCA1, ESRRA, MLH3, FOS, CCNE1, HDAC1, NBR1, FANCG, BRAF, CASP8, BCL2L1, MMP14, PTGS1, KLK11, MCL1, ACVR2A, FASN, MMP9, RAD52, VDR, AKT2, BACH1, INHBB, HRAS, PRDM2, NCOR1, CXCR4, HGF, IGF2, HMGA2, UGT1A6, ALOX15B, KLHL1, PTGIS, CTAG1A, ATM, AURKA, CD44, CDKN1B, PTGES2, CDKN3, DNMT1, FANCE, TWNK, VIM, EZH2, GNRH1, NBN, MTHFR, PPARG, INHBC, XRCC4, NME1, CCND1, PMS1, XRCC2, ERCC4, PIK3CA, PPARD, ERBB2, IL24, NTRK1, GSTT1, BCL2, IGFBP2, EDNRA, MLH1, ABCC2, CYP27B1, NFKB1, EDN1, KLK10, GRP, RSPO1, BARD1, CAV1, F2, ATR, NRIP1, ESR2, IL18, FOLR1, XRCC3, ANPEP, LHCGR, INSR, TYMS, CDKN1A, TIMM8A, MMP2, MRE11, CYP2E1, NCOA1, INS, CYP3A7, RAD51, KRAS, DNMT3A, DIABLO, ERCC2, MAPK1, SESN2, DDB2, EP300, GADD45A, L1CAM, SRD5A1, DNMT3L, PMS2, CSF2, TBXAS1, BRIP1, MT-CO2, SRD5A2, TGFB1, AKT1, BRCA1, CTNNB1, SERPINE1, XRCC1, EPHB2, ERCC3, MIMS2, MAPK3, AR, FANCC, FSHR, EGF, ALOXE3, TP53, ACVR1, LIN28A, ERCC1, IGFBP3, AMH, FANCF, PTGDR, PGR, IGF2R, E2F1, ESR1, FOXM1, PARP1, PTEN, IL10, ADM, SLC31A1, PIK3CB, THBS1, COMT, IL6, MUC1, F13A1, IGFBP1, MUC16, GPX6, SYCE1L, EPHX1, INHBA, DNMT3B, MBL2, PTGER3, DHFR, NCOA3, SLC12A9, CHL1, PTGER1, APEX1, LIG4, INHA, SHBG, CYP2C8, IGF1, TBC1D9, IL1R1, LIG3, UIMC1, FANCA, RUNX3, NGF, IFNA1, CYP17A1, XRCC5, PIK3CG, PPP1R2C, LIG1, CASP3, CHEK2, FANCD2, FSHB, TGFA, KDR, CXCL8, COL11A2, CD40, COL18A1, ICAM1, STAT3, PARP2, TNF, CTAG1B, EGFR, MSH6, AMHR2, CHEK1, ALOX12B, GNRH2, CYP3A5, WT1, CYSLTR1, PIK3CD, TBXA2R, CYP2C9, ATAD5, RSF1, TP53I3, GADD45G, WNT4, RAD50, PTGS2, CYP3A4, LTB4R, ERBB3, APC, ABCB1

Column: 2896049.f3.docx-0-The_hit_genes_in_pathway
Caption: Supplement Table 3: gene enrichment analysis revealed 51 (P < 0.05) signaling pathways in Reactome analysis  Click here for additional data file
Genes (11): ABL1, GSTK1, NFATC1, SMARCA4, CDK2, ADAM17, GJA1, DICER1, CCND1, MUC1, IL6ST

Column: 2896049.f2.docx-0-target
Caption: Supplemental Table 2: in total, 185 common gene targets were selected for OC and CFG molecules to build the ingredient-target database  Click here for additional data file
Genes (53): GSTK1, AMY1A, MKI67, KDR, NHERF2, FABP4, PARP1, RALY, AKR1C1, NCOA3, ZEB2, NOS2, HPRT1, MSN, ABO, GSTT1, PPP2R1A, DLC1, HPN, MET, DCC, NDC80, ABL1, FHIT, EP300, ADAM17, PRKACA, MMP1, GJA1, REG1A, MAPK14, RNASE3, HEXB, PPP1CC, ZEB1, APRT, PTBP1, SOD2, WWOX, NFATC1, FOXM1, RHOC, ITK, SMARCA4, CDK2, DICER1, MUC1, EIF4E, IL6ST, AURKA, HSD17B1, B2M, CCND1
